Paper: PMC11813837
Gene lists read by software from the paper's tables and supplementary files (Rummagene). Names were converted to human gene symbols, whatever the organism studied; row order is not kept.

Column: 12672_2025_1894_MOESM1_ESM.xlsx-Sheet1-symbol
Genes (200): ABCA1, ABI1, ACVR1B, ACVR2A, ADGRE1, ADM, ADORA2B, ADRM1, AHR, APLNR, AQP9, ATP2A2, ATP2B1, ATP2C1, AXL, BDKRB1, BEST1, BST2, BTG2, C3AR1, C5AR1, CALCRL, CCL17, CCL2, CCL20, CCL22, CCL24, CCL5, CCL7, CCR7, CCRL2, CD14, CD40, CD48, CD55, CD69, CD70, CD82, CDKN1A, CHST2, CLEC5A, CMKLR1, CSF1, CSF3, CSF3R, CX3CL1, CXCL10, CXCL11, CXCL6, CXCL8, CXCL9, CXCR6, CYBB, DCBLD2, EBI3, EDN1, EIF2AK2, EMP3, EREG, F3, FFAR2, FPR1, FZD5, GABBR1, GCH1, GNA15, GNAI3, GP1BA, GPC3, GPR132, GPR183, HAS2, HBEGF, HIF1A, HPN, HRH1, ICAM1, ICAM4, ICOSLG, IFITM1, IFNAR1, IFNGR2, IL10, IL10RA, IL12B, IL15, IL15RA, IL18, IL18R1, IL18RAP, IL1A, IL1B, IL1R1, IL2RB, IL4R, IL6, IL7R, INHBA, IRAK2, IRF1, IRF7, ITGA5, ITGB3, ITGB8, KCNA3, KCNJ2, KCNMB2, KIF1B, KLF6, LAMP3, LCK, LCP2, LDLR, LIF, LPAR1, LTA, LY6E, LYN, MARCO, MEFV, MEP1A, MET, MMP14, MSR1, MXD1, MYC, NAMPT, NDP, NFKB1, NFKBIA, NLRP3, NMI, NMUR1, NOD2, NPFFR2, OLR1, OPRK1, OSM, OSMR, P2RX4, P2RX7, P2RY2, PCDH7, PDE4B, PDPN, PIK3R5, PLAUR, PROK2, PSEN1, PTAFR, PTGER2, PTGER4, PTGIR, PTPRE, PVR, RAF1, RASGRP1, RELA, RGS1, RGS16, RHOG, RIPK2, RNF144B, ROS1, RTP4, SCARF1, SCN1B, SELE, SELENOS, SELL, SEMA4D, SERPINE1, SGMS2, SLAMF1, SLC11A2, SLC1A2, SLC28A2, SLC31A1, SLC31A2, SLC4A4, SLC7A1, SLC7A2, SPHK1, SRI, STAB1, TACR1, TACR3, TAPBP, TIMP1, TLR1, TLR2, TLR3, TNFAIP6, TNFRSF1B, TNFRSF9, TNFSF10, TNFSF15, TNFSF9, TPBG, VIP
